Paper: PMC10006576
Gene lists read by software from the paper's tables and supplementary files (Rummagene). Names were converted to human gene symbols, whatever the organism studied; row order is not kept.

Column: 11010_2023_Article_4686.nxml--Gene_protein
Caption: which are directly involved in metastasis including initiation of metastatic phenotype, progression, and virulence [5**1**]  Major signaling pathways and genes reported in CC metastasisNEK2NUSAP1MAGE-A3HSDL2RACK1CD36BCAR4ICATFAM83AFAM83HAKIP1KLF1FBLN-3TRIP4FERMT2SHP2RRM2BLHPPOLFM4HN1FABP5IFI16CXCR7PBKRAP2BSND1SEMA4CSIRT3NSD2ZFP42 (REX1)CSN6S100A7TRIOSH3BP1YB-1EZREHMT2ZAC1
Genes (33): SND1, TRIP4, S100A7, SIRT3, NSD2, ACKR3, KLF1, RAP2B, RRM2B, YBX1, PTPN11, NUSAP1, RACK1, AKIP1, IFI16, SH3BP1, PBK, EZR, OLFM4, EHMT2, NEK2, SACK1A, SEMA4C, FABP5, CD36, FERMT2, SACK1H, CTNNBIP1, LHPP, JPT1, HSDL2, COPS6, TRIO
